Source: Rummagene, which extracts columns of genes from supplementary tables. Genes are given as human symbols even where the study used another organism, and not in the table's order.

Genes (495): VIM, SLC35G1, SH3PXD2B, ARHGAP19, PIGV, B3GALNT1, TMEM50B, RNF167, TMEM164, CHMP2B, RXRA, UHMK1, ARL15, KLF7, ROCK1, HAPSTR1, CHST2, SH3BGRL, EVI2A, RORA, SEL1L3, LRIF1, SCOC, FAM168B, TACC1, IRF5, EZH1, LPIN2, AHR, CALY, BPGM, MSL1, SP2, RAB9A, DPM1, IL1R1, ANXA4, SELPLG, MYOF, IL1R2, DUS2, SGPL1, IPMK, RNF170, CARD6, CPT1A, ACVR1, WDR82, KIF17, SIRPA, FOXN2, ABCB9, MAP3K5, TSSK2, LIN54, MAOA, PGAP2, CRYBG3, PRRT2, S100A10, TGOLN2, IFNGR1, STAMBPL1, YIPF2, PTGIS, LMOD3, NPR3, CTNNA3, TLR2, VRTN, SMAD5, UAP1, TMEM14A, RNF150, TMEM43, PBK, IVNS1ABP, NPSR1, RPS6KA3, CHST15, SLC4A11, SLC6A6, APH1B, MYADM, BACH2, EMP1, KPNA7, PTPN9, RPIA, CALCRL, UBE2D1, HGF, FAM107B, PGM2L1, ULBP1, DPY19L3, FBXO17, KMT2E, HHIPL1, PAX1, VSIR, DENND1B, MCUB, RMND5A, MTCP1, RNF122, PIK3CG, SPOPL, STAG2, EPB41L2, TLR4, TMEM141, FRYL, RHBDD2, PAK2, SLAMF7, DOK1, KDM2B, BACH1, THPO, PGK1, FAM135A, TPPP3, PTPN4, FLOT1, CSGALNACT2, ZBTB6, PPM1D, FLOT2, ARMCX2, RLF, CEP164, DEDD, ADAM28, MGAT5, SPG7, TESK1, EHBP1L1, CDH23, TECTA, NDUFB6, MAPK6, PNP, KLHDC3, PERP, FERD3L, DCUN1D4, SPTSSA, FBXO6, IKZF1, PTPRE, ARF3, GLIPR2, SMAP2, STYXL1, PIGS, NT5DC2, CAPZA2, PPP1R10, ASB7, NLRP3, CPEB4, BHLHE41, ASPA, TMPO, KDELR1, NCOA2, HLF, CREB5, AHNAK, ABHD14B, CCL23, ARRB2, LIX1L, KLF6, BET1, MMP2, TNFRSF11A, RIPK2, RNF185, TGFBR1, TENM1, ATG7, SLC2A10, ZSWIM6, ATP2B1, SLC30A7, PRAM1, ZNF75D, ODAD2, LEPROT, DPYSL2, PEAK1, CD86, ADNP2, ESD, UTP11, PCGF2, CSF2RA, DLG3, SRGAP1, IGF2R, MYO18A, TBXAS1, PARP4, SNX24, PLP2, ARHGAP24, LGALS7, CCDC88A, RAB32, CD44, TMED8, PFN2, GOLPH3, CERT1, CMYA5, FAM241A, LONRF1, DPY30, CD84, PPT1, ITSN1, CHN2, RUNX2, DUSP1, AP2M1, ID2, GLG1, TMEM170B, NFE2L1, MLXIP, KLHL7, P4HA1, ANKRD27, CCDC47, RBPJ, COPS6, SCIMP, SGK1, DEPTOR, PTRH2, H2AZ1, CRKL, MB21D2, ALCAM, MBP, RSPH6A, TMEM184B, MSL3, S100A6, TMBIM6, SPEN, C4BPB, MGAM, PPP2R3C, A2M, CREBRF, IGIP, VAMP3, CNOT4, RAB22A, HCLS1, RYK, NANOS2, PITPNB, ACO1, GET4, CERS2, PRRC1, NFKBID, SGK3, GNS, FCRL4, GXYLT1, SLC7A7, RPL22L1, CCHCR1, CYFIP2, TAL1, FILIP1L, SLC25A44, CAMTA2, CCL17, LPGAT1, ZNF516, EXOSC8, NR1D2, RFC2, ARV1, ZNF2, RNASE6, GPANK1, SGPP2, LRRFIP1, STAR, GYPC, ABHD12, GALNT3, MAP3K3, CPPED1, ATG13, LGALS9, MAF, RTN3, B3GNT9, NFIA, PPM1H, QKI, CCDC59, CD200R1, TYROBP, ATXN1, CDKN1B, BAP1, SLC26A6, LRRC69, JOSD1, FURIN, GPAT4, HERPUD1, HK1, PLIN1, TM6SF1, TTC3, GYS1, KIF3B, ZNF541, TAB3, PLXNC1, ZFPM1, CASC3, JUP, RALGAPA2, CCNT1, DAD1, SIK3, LAT2, TLK1, TAGLN2, GTF2A2, BHLHE40, KDM1B, NFS1, PPP1R11, MAPK14, SNX18, TAX1BP1, NALF2, STEAP3, TRPC3, SLC25A4, GLUD1, EREG, HOOK3, CNEP1R1, CSTF2T, TPST1, PRRG2, RGS2, IL1B, CCND3, CNNM1, DENND5A, ANXA1, THOC7, PPP6C, GSK3B, HACD2, PLEKHA5, VPREB3, ABHD3, BCL6, YPEL5, XPC, MZT1, PHF1, PIGW, IRAK4, PDE4D, PSEN1, NIBAN1, SDHD, CADM1, DDX60, FHIP2A, TMEM62, SLC31A1, STAT5B, TLCD5, ARHGAP25, RCOR3, SOS2, LRRCC1, UBXN11, GCA, KLHL2, DDHD2, ZDHHC20, PFKFB2, ERGIC1, CCR9, NDFIP1, MAPK1, MLX, BMP8A, PCSK6, RC3H2, PLCB4, NFIC, TANK, RGL2, TRAK1, ZNF592, GPR65, SLC35F5, KIF13A, PYGO1, WIPF2, ADAMTS4, FGL2, UBL4A, PLPP3, RBMS1, VAMP4, PGLYRP4, TSC22D3, PHEX, CDC42EP3, TRAPPC4, SDHB, ANTXR2, SMC1A, CLEC2D, KLHL28, ANXA2, AMPD3, LMO3, ATP6V1A, CD37, GTF2A1, BMX, SLC35A1, TAOK1, NTN4, GPR183, TSPAN6, CCDC186, FAH, SYK, RAB7A, IL10RA, ANKRD12, DTNB, AGPAT4, LIMD1, FZD4, CLCN5, TGM3, ZEB2, TRPS1, CLEC3B, DPH5, ORMDL2, FKBP5, ZNF582, PTS, PCDH17, COA5, PDS5A, MAP3K2, KIF1B, FOXJ2, NHLH2, CREBBP, MEF2A, WNT1, FABP3, NFAT5, C6orf89, HIPK3, ST6GAL1, SAMTOR, NHS, NFE2L2, B4GALT3, ACSS3, IFNAR1, DENND2D, NRN1L, CEBPD, IL18R1, TET2, CDS2, AGL
Column: Supporting_Information_Table_S3.xlsx-Table_S3-Unnamed_1
Caption: Supporting Information Table S3

Paper: PMC4896080
